Paper: PMC9132907
Source: Rummagene, which extracts columns of genes from supplementary tables. Genes are given as human symbols even where the study used another organism, and not in the table's order.

Column: 41419_2022_4960_MOESM5_ESM.xlsx-Sheet2-Gene_Name
Caption: To further explore how FAT**1**  Supplementary Table 1
Genes (338): TCP1 GSN ACTR3 PARP1 RPL22 PELP1 LGALS1 DSG1 H3C1 HNRNPR EEF2 PPP1CB TPM2 AGR2 CCT4 ACTC1 PCBP1 RPS10 G6PD RPL34 RPL10A RPL27A H2AC11 RPL24 SEPTIN8 NACA RBMXL3 CPNE7 UGDH LEMD2 PARK7 ACTB GAPDHS ATP5F1A SERBP1 GOT2 PABPC1 RPS4X ARF4 NAA50 PPP1R18 RPL8 EEF1E1 ECSIT H1-5 HNRNPH1 TOP1 CDSN VCL RPL4 PRSS3 HMCN1 RPS17 SSBP1 H1-3 EIF4A1 RAB7A RRM2 EEF1G PPP1CA CORO1B ANXA2 PPP1R12A CAPZA1 PPIB RPLP0 VIM RPL36 ARG1 APOA1 TKT CTTN SPECC1L RPL18A LAMP2 SNRPB LGALS7 RPS3 NME1 PHGDH IGF2BP2 UBA1 HSP90AA1 TEX10 LTF CAP1 SYNPO TPM4 HSPA9 DDX21 TMPO YWHAZ LMNB1 CFL1 MISP ASAH1 ACTR2 LDHB TMOD3 RPL26 RPL21 H1-0 ARPC3 GNAI2 H1-10 CALML3 TUBB FABP5 YBX1 GSTP1 TGM3 NUCLEOLIN AZGP1 DLST RPL7A MPRIP MYH9 RPL13 EEF1A1 RPL27 EMD RPL30 KLHL4 PPP1R9B MYO1C GRPEL1 PFN1 CALM1 CASP14 PAICS SPTBN1 ATP6V1G1 RPS12 NPM1 RBBP4 ALDOA AHSG BLMH TXN RPL23A RPS25 NCCRP1 CAPZA2 RPL9 RPL7 GAPDH XRCC6 CPA4 RPL35 TPM3 HBA1 HSPA8 LSM4 S100A9 HNRNPD AHNAK TUBB4B DDX5 HADHA AK2 RPL13A RPL18 SRSF3 HMGA1 ACTN1 RPL6 TUBA1B LRSAM1 AAAS LRPPRC RPL11 RPS2 RPL3 S100A11 RPS6 HNRNPC RPS9 CNDP2 ARPC4 CAT HNRNPU RPS5 PPIA RPS19 CCT6A RPL23 PCMT1 CALML5 EFHD2 MYL6 MDH2 RPS24 HSPA1A RPS26 FBL H4C1 HSPA4 HBB EZR S100A7 H1-2 CORO1C PDIA3 SERPINB3 JUP ARPC2 RPSA HSPD1 RPS27A PRDX6 CAPZB RPL31 SENP3 P4HB HSP90B1 PGK1 H2BC11 PIP WDR18 PYGL GRN TAF15 DBN1 ETFA SERPINB12 HSPB1 YWHAG LIMA1 HNRNPK ECH1 LMO7 HSPA5 DSC1 SVIL XRCC5 LMNA GTF2I DLAT RRM2B BAG2 ZNF185 RPS3A PKM ENO3 ANXA5 C2CD3 RPL10 RPL28 MYO1B EFHD1 LYZ RPS14 TPM1 MVP ENO1 DCD NEXN RPL36A ACTN4 RPL14 RPL19 ACTBL2 RNASET2 RPL35A ACTG1 H2BC12 ALB RPS18 TPI1 CTSD MIEF2 S100A8 PRDX1 CKAP4 DSP RPA1 HRNR EIF3H MBP RPS23 NONO HNRNPA3 HNRNPA1 SERPINB4 CHCHD3 RPL15 FLG2 ATP5F1B NOL9 CSTA S100A6 ANGPT1 YWHAE CCT2 FOXM1 GSDMA ANPEP PTMA PDLIM1 SRSF4 ACAT1 HMGA2 RPS7 CALR ABLIM1 RPS28 LRRC59 LAS1L SBSN HNRNPM PRDX2 RPS16 VDAC2 FLNA HSP90AB1 TFAM SRP14 GGCT DHX9 GPRC5A LDHA POTEE SLC25A5 BCAP31 MYL12B RPS8 HNRNPA2B1 RPS15A RPS11 RPS13 RAB15 SRSF1 TWF1 FLG RPS20 ANXA1 EIF5A RPL12
